Paper: PMC11267976
Source: Rummagene, which extracts columns of genes from supplementary tables. Genes are given as human symbols even where the study used another organism, and not in the table's order.

Column: fnmol-17-1408159.nxml-Table_1-Abbreviation
Genes (5): PAM, HEPH, CP, LOX, DBH
